Paper: PMC8097053 (part 2 of 2)
Gene lists read by software from the paper's tables and supplementary files (Rummagene). Names were converted to human gene symbols, whatever the organism studied; row order is not kept.

Column: Table_5.xls-Cluster_TC-2_vs_cluster_TC-3-Unnamed_0
Genes (870): ABTB1, ACAP1, ACAT1, ACAT2, ACOT7, ACTB, ACYP1, ADD3, ADGRE1, ADRM1, AHI1, AHR, AKR1A1, ANAPC11, ANLN, ANP32B, ANP32E, ANXA1, ANXA2, ANXA5, AP1S1, AP2S1, APBB1IP, APOBEC3B, APRT, ARHGAP11A, ARHGAP15, ARHGDIA, ARL6IP1, ARL6IP6, ARPC5, ARPC5L, ASF1B, ASPM, ATAD2, ATAD5, ATP1B3, ATP2A2, ATP5MC3, ATP5ME, ATP5MF, ATP5PF, ATP6V1G1, AURKB, B2M, BANF1, BASP1, BATF, BAZ1B, BCAS3, BCL2A1, BCL2L12, BIN1, BIN2, BIRC3, BIRC5, BLOC1S1, BOLA3, BRCA1, BRCA2, BTG1, BTG3, BUB1, BUD23, BUD31, BZW2, C12orf57, C12orf75, C1orf35, C21orf58, CACNA1A, CACYBP, CALM2, CALM3, CALR, CAPG, CARHSP1, CBR3, CBX3, CBX5, CCDC124, CCDC167, CCL5, CCNA2, CCNB1, CCNB2, CCND3, CCNE2, CCNF, CCNI, CCT2, CCT4, CCT5, CCT6A, CCT8, CD151, CD2, CD247, CD27, CD37, CD3D, CD3E, CD48, CD5, CD52, CD6, CD7, CD74, CD79B, CD82, CD83, CD9, CD99, CDC123, CDC20, CDC45, CDC6, CDCA2, CDCA3, CDCA4, CDCA5, CDCA7, CDCA8, CDK1, CDK2, CDK2AP2, CDK4, CDK6, CDKN1A, CDKN2A, CDKN2D, CDKN3, CENPE, CENPF, CENPH, CENPK, CENPM, CENPN, CENPU, CENPW, CENPX, CEP15, CEP55, CFL1, CHAF1B, CHCHD2, CHEK1, CIP2A, CKAP2L, CKLF, CKS1B, CKS2, CLEC2B, CLSPN, CMSS1, CNN2, COPS3, CORO1B, COX17, COX20, COX4I1, COX5A, COX6A1, COX6C, COX7B, COX8A, COXFA4, CRACR2B, CRBN, CRIP1, CRIP2, CSF2, CXCR3, CXCR6, CYBA, CYCS, CYSTM1, DAZAP2, DBF4, DBI, DCTPP1, DCXR, DDB2, DDX17, DDX39A, DEK, DENND2D, DENND3, DEPDC1B, DGUOK, DHFR, DHX15, DIAPH3, DLGAP5, DMD, DNAJB1, DNAJB6, DNAJC9, DNMT1, DNPH1, DPEP2, DPM2, DPYSL2, DRC9, DSN1, DSTN, DTL, DTYMK, DUSP1, DUSP10, DUSP2, DUSP4, DUT, DYNC2I2, DYNLT2B, EBNA1BP2, EBP, ECT2, EEF1A1, EEF1A2, EEF1D, EEF1G, EEF2, EFHD2, EIF1AX, EIF2S1, EIF3E, EIF3F, EIF3H, EIF3L, EIF4B, EIF5A, EIF5B, ELOB, ELOC, ENO1, ENSA, ENY2, ERH, ERN1, ERP29, ESCO2, ESYT2, EVI2B, EVL, EXOSC8, EZH2, FABP5, FAM111A, FAM111B, FAM13A, FANCI, FARSB, FAU, FBXO5, FCMR, FDPS, FEN1, FH, FIRRM, FLI1, FOS, FTL, FXYD5, FXYD7, FYB1, GADD45B, GAPDH, GGH, GIMAP1, GIMAP4, GIMAP7, GINS2, GK, GLA, GLIPR1, GLRX, GMNN, GNAI2, GNG2, GNG5, GNL3, GNLY, GPR183, GPSM3, GSTA4, GSTK1, GTSE1, GTSF1, GUSB, GYPC, GZMA, H1-2, H1-4, H1-5, H2AC12, H2AC13, H2AC14, H2AC17, H2AX, H2AZ1, H2AZ2, H3-3A, H3-3B, H3C2, H3C8, H4C3, HDAC9, HELLS, HIGD2A, HIRIP3, HJURP, HLA-A, HLA-C, HLA-DMA, HLA-DPA1, HLA-DPB1, HLA-DQA1, HLA-DQB1, HLA-DRA, HLA-DRB1, HLA-DRB5, HLA-E, HMGB1, HMGB2, HMGB3, HMGCS1, HMGN1, HMGN2, HMMR, HNRNPA2B1, HNRNPA3, HNRNPAB, HNRNPD, HNRNPDL, HNRNPM, HNRNPR, HPGDS, HPRT1, HRH2, HSP90AA1, HSP90AB1, HSP90B1, HSPA1A, HSPA1B, HSPA6, HSPB1, HSPD1, HSPE1, HSPH1, HTRA2, ICA1, ICAM1, ICAM3, ID2, ID3, IDH2, IER3IP1, IER5, IFI27L1, IFITM2, IFNG, IFT25, IL10RA, IL13, IL21, IL22, IL26, IL32, IL4, IL7R, ILF2, ILF3, IMPDH2, INSIG1, ISG15, ISG20, ITGB1, ITM2B, ITM2C, JPT1, JUND, KCNN4, KIF11, KIF14, KIF15, KIF20B, KIF22, KIF23, KIF2C, KIF4A, KIFC1, KIR3DL2, KNL1, KPNA2, KPNB1, KRT7, LAIR2, LAPTM5, LCK, LDHA, LDHB, LEPROTL1, LGALS1, LGALS3, LGALS9, LIG1, LIMD2, LMAN2, LMNA, LMNB1, LMO4, LRR1, LRRC59, LRRFIP2, LSM3, LSM4, LSM5, LSM8, LTA, LTB, LY6E, MACROH2A1, MAD2L1, MAD2L2, MAGOH, MAGOHB, MAL, MCM10, MCM2, MCM3, MCM4, MCM5, MCM6, MCM7, MDH1, MDH2, MEA1, MELK, MICOS10, MIF, MIS18A, MKI67, MND1, MPC2, MRPL13, MRPL14, MRPL41, MRPL51, MRPL52, MRPS23, MRTO4, MSH6, MT-ATP6, MT-ATP8, MT-CO2, MT-CYB, MT-ND2, MT-ND3, MT-ND4, MT-ND4L, MT1E, MT1F, MT1X, MT2A, MTCH2, MTFR2, MTHFD1, MTHFD2, MTLN, MXD3, MYADM, MYC, MYH9, MYL12A, MYO1E, MZT1, N4BP2L2, NAA38, NACA, NAMPT, NAP1L1, NASP, NBAS, NCAPD3, NCAPG, NCAPG2, NCAPH, NCAPH2, NDC80, NDUFA13, NDUFA2, NDUFA6, NDUFAB1, NDUFB1, NDUFB2, NDUFB3, NDUFB6, NDUFS5, NDUFV1, NEIL3, NFKBIA, NFKBID, NHP2, NME1, NMRK1, NOP16, NOP53, NOP58, NOSIP, NR2C2AP, NR4A1, NRM, NSD2, NUCKS1, NUCLEOLIN, NUDC, NUDT1, NUDT21, NUF2, NUSAP1, ORC6, PA2G4, PABPC1, PAFAH1B3, PAG1, PAGE5, PAICS, PARK7, PBXIP1, PCLAF, PCMT1, PCNA, PDAP1, PDCD1, PDCD5, PDE4B, PDIA6, PET100, PFDN2, PFDN5, PFN1, PGAM1, PGD, PGK1, PGM2L1, PHF19, PHLDA1, PI16, PIK3IP1, PIM2, PIM3, PKM, PKMYT1, PLK1, PLP2, PLSCR3, PMVK, PNISR, PNRC1, POLD2, POLD3, POLE3, POLR1D, POLR2H, POLR2K, POLR2L, POLR3K, POMP, POP7, PPDPF, PPIA, PPIH, PPP1R15A, PPP4C, PRC1, PRDM1, PRDX1, PRDX2, PRDX3, PRDX4, PRIM2, PRKDC, PRR11, PRSS21, PSMA2, PSMA3, PSMA6, PSMA7, PSMB2, PSMB3, PSMC2, PSMC3, PSMD1, PSMD14, PSMD7, PSMD8, PSME1, PSME2, PTGER2, PTMA, PTP4A3, PTPRCAP, PTPRN2, PTTG1, R3HDM4, RAB11A, RACGAP1, RACK1, RAD21, RAD23A, RAD51AP1, RAD51C, RALA, RAN, RANBP1, RASA3, RBBP7, RBBP8, RBM8A, RBX1, REL, RESF1, RFC2, RFC4, RGS1, RGS13, RGS16, RGS2, RHEB, RIPOR2, RNASEH2A, RNASEK, RNASET2, RNPS1, ROMO1, RPA3, RPL10, RPL10A, RPL11, RPL12, RPL13, RPL13A, RPL14, RPL17, RPL18, RPL18A, RPL19, RPL21, RPL22L1, RPL26, RPL28, RPL29, RPL3, RPL30, RPL32, RPL34, RPL35, RPL36AL, RPL39, RPL39L, RPL4, RPL5, RPL6, RPL7A, RPL8, RPL9, RPLP1, RPS10, RPS11, RPS12, RPS13, RPS14, RPS15A, RPS18, RPS23, RPS24, RPS25, RPS26, RPS27, RPS27A, RPS28, RPS3, RPS3A, RPS4X, RPS6, RPS8, RRM1, RRM2, S100A10, S100A4, S100A6, S1PR1, S1PR4, SAC3D1, SAE1, SAMD3, SAMHD1, SARAF, SCG2, SELPLG, SEM1, SERBP1, SERP1, SERTAD2, SET, SF3B6, SFPQ, SFXN1, SGK1, SGO1, SGO2, SH2D1A, SHCBP1, SHMT1, SIVA1, SKA2, SLBP, SLC1A5, SLC20A1, SLC25A5, SLC25A6, SLC29A1, SLC2A3, SLC3A2, SLC43A3, SLC75A1, SLC7A5, SLFN5, SLIRP, SMC1A, SMC2, SMC3, SMC4, SMS, SNRNP25, SNRNP40, SNRPA, SNRPA1, SNRPB, SNRPC, SNRPD1, SNRPD3, SNRPE, SNRPF, SNRPG, SNRPN, SNX10, SOD1, SORL1, SPC24, SPC25, SPCS1, SPOCK2, SRI, SRSF10, SRSF2, SRSF3, SRSF5, SRSF7, SSBP1, SSR2, SSR4, SSRP1, STING1, STIP1, STK38, STK4, STMN1, STX11, SUB1, SUN1, SUPT16H, SUSD3, SYNCRIP, SYTL1, TACC3, TAF15, TAGLN2, TALDO1, TBCA, TCF19, TCF4, TCP1, TFRC, TIAM2, TIGIT, TIMM17A, TIPIN, TK1, TLE5, TMEM106C, TMEM109, TMEM14A, TMPO, TMSB4X, TNF, TNFAIP3, TNFAIP8, TNFRSF14, TNFSF10, TNFSF11, TNFSF14, TOP2A, TOPBP1, TOX, TPI1, TPM3, TPT1, TPX2, TRA2B, TRADD, TRAF3IP3, TRIM28, TRIP13, TRMT112, TROAP, TSC22D3, TSHZ2, TSPAN13, TSPO, TTC29, TTF2, TTLL7, TUBA1A, TUBA1B, TUBA1C, TUBB, TUBB2A, TUBB4B, TUBG1, TXNDC17, TXNIP, TYMS, UBE2A, UBE2C, UBE2I, UBE2L3, UBE2S, UBE2T, UBXN1, UCHL5, UHRF1, UQCRQ, USP1, VAMP5, VBP1, VDAC1, VDAC3, VIM, VOPP1, VPS29, VRK1, WDR41, WDR76, XBP1, XCL1, YBX1, YEATS4, YWHAE, YWHAQ, ZC3H12A, ZDHHC12, ZEB2, ZFAND2A, ZFP36, ZFP36L1, ZFP36L2, ZG16B, ZWINT

Column: Table_5.xls-Cluster_TC-2_vs_cluster_TC-4-Unnamed_0
Genes (655): ABCA1, ABL2, ACTB, ACTG1, ACTN1, ADAMTSL4, ADD3, ADGRE2, AHI1, AHR, AIF1, ALDH2, ALOX5, ANKRD37, ANPEP, ANXA2, AOAH, APLP2, APOBEC3A, AREG, ARHGAP18, ARHGAP31, ARHGDIB, ARL5B, ARL8A, ARL8B, ASAP1, ATF3, ATF5, ATG7, ATOX1, ATP1B3, ATP6V0B, ATP6V0E1, ATP6V1F, ATXN2L, AVPI1, B2M, B3GNT5, BACH1, BAG3, BASP1, BATF, BATF3, BCL2A1, BCL3, BCL6, BHLHE40, BIN1, BIN2, BIRC3, BLVRB, BRIX1, BTF3, BTG2, BTG3, C1QA, C1QB, C1QC, C1orf122, C1orf162, C5AR1, C9orf72, CACNA1A, CALCRL, CAPG, CBX6, CCDC88A, CCL17, CCL3, CCL3L1, CCL4, CCL4L2, CCND3, CCR1, CD14, CD151, CD163, CD1C, CD247, CD300E, CD302, CD36, CD3D, CD3E, CD3G, CD40, CD44, CD5, CD52, CD6, CD63, CD68, CD7, CD74, CD83, CD86, CD9, CD93, CDC25B, CDK6, CDKN1A, CEBPD, CFD, CFP, CHMP1B, CIITA, CIMAP1B, CKS2, CLEC10A, CLEC11A, CLEC4A, CLEC4E, CLEC7A, CLK1, CLU, CMTM6, CNN2, CORO1B, COTL1, COX17, COX20, COXFA4, COXFA4L3, CPM, CPPED1, CPVL, CREM, CRIP1, CRIP2, CSF1R, CSF2, CSF2RA, CSF2RB, CSRNP1, CST3, CSTA, CSTB, CTSB, CTSC, CTSH, CTSL, CTSS, CTSZ, CXCL16, CXCL2, CXCL3, CXCL8, CXCR3, CYBB, CYCS, CYRIA, CYSTM1, DAB2, DBI, DDB2, DDIT4, DENND3, DMD, DNAJB1, DNAJB6, DNASE1L3, DNM3, DPYSL2, DRC9, DSE, DSTN, DUSP1, DUSP10, DUSP2, DUSP3, DUSP4, DUSP6, EDEM1, EEF1A1, EEF1A2, EEF2, EFHD2, EIF3B, EIF3F, EIF3L, EIF4A1, EIF4B, EIF4EBP1, EIF5B, ELOC, EMILIN2, EMP1, ENTPD1, ENY2, EREG, ERP29, ETS2, EVL, F13A1, FABP5, FAM133B, FAM13A, FBP1, FCER1A, FCER1G, FCGR2A, FCGR2B, FCGRT, FCN1, FGL2, FGR, FILIP1L, FLOT1, FNDC3B, FOS, FOSB, FOSL2, FPR1, FPR3, FSCN1, FTH1, FTL, FUOM, FXYD5, G0S2, GADD45B, GADD45G, GCA, GGA1, GGT5, GIMAP4, GIMAP7, GK, GLA, GLRX, GNA13, GNAI2, GNB1, GNB2, GNG5, GNLY, GPSM3, GPX4, GRAMD4, GRINA, GRN, GSN, GSTA4, GSTK1, GSTP1, GYPC, GZMA, H2AZ1, H2BC12, H3-3B, HBEGF, HCK, HCST, HDAC9, HIF1A, HINT1, HLA-DMA, HLA-DMB, HLA-DPA1, HLA-DPB1, HLA-DQA1, HLA-DQB1, HLA-DRA, HLA-DRB1, HLA-DRB5, HMOX1, HNRNPA1, HPGDS, HRH1, HRH2, HSBP1, HSP90AA1, HSP90AB1, HSPA1A, HSPA1B, HSPA6, HSPB1, HSPH1, ICA1, ICAM1, ID2, IER2, IER3, IER5, IFI30, IFITM3, IFNG, IFNGR2, IFRD1, IGSF6, IL10, IL13, IL1B, IL1R1, IL1R2, IL1RN, IL21, IL22, IL26, IL4, IL4I1, IL7R, INSIG1, IRF2BP2, IRF4, IRF8, ISG20, ITGAX, ITGB1, ITM2C, IVNS1ABP, IZUMO4, JAML, JMJD6, JMY, JUN, JUNB, JUND, KCNN4, KCTD12, KDM6B, KIR3DL2, KLF10, KLF4, KLF6, KLRB1, KRT7, KYNU, L1CAM, LAIR2, LAMP3, LAPTM5, LCK, LDHB, LDLR, LGALS1, LGALS2, LGALS3, LGALS9, LILRB1, LILRB2, LILRB3, LIMD2, LMNA, LST1, LTA, LTBR, LY6E, LY86, LYPD3, LYZ, MAD2L2, MAF, MAFB, MAFF, MAL, MAP3K8, MARCKS, MEF2C, METRNL, MFSD12, MIDN, MIF4GD, MMP12, MMP19, MMP9, MNDA, MOB3B, MPEG1, MRC1, MRPL24, MS4A4A, MS4A6A, MS4A7, MT-ND2, MT-ND4, MT1F, MT2A, MTHFD2, MXD1, MYADM, MYC, MYL12A, MYO1E, NABP1, NACA, NAIP, NAMPT, NBAS, NCF2, NDUFB1, NECTIN2, NEK6, NFE2L2, NFIL3, NFKB1, NFKB2, NFKBIA, NFKBID, NFKBIE, NFKBIZ, NIBAN2, NINJ1, NLRP3, NMRAL1, NOSIP, NPC2, NPIPB5, NR4A1, NR4A2, NR4A3, NRG1, NRP1, OAZ1, OLR1, PAGE5, PCBP1, PDCD1, PDE4A, PDXK, PEA15, PFKFB3, PGD, PGGHG, PGM2L1, PHACTR1, PHLDA1, PHLDA2, PICALM, PIM3, PKIB, PLAUR, PLBD1, PLEK, PLEKHO1, PLEKHO2, PLSCR1, PLXDC2, PLXNB2, PNO1, PNRC1, POLR1F, POLR2G, POLR2L, POMP, PPIB, PPIF, PPP1R14B, PPP1R15A, PPP1R15B, PPP3CA, PPT1, PRDX1, PRDX2, PRSS21, PSAP, PTAFR, PTGS2, PTMA, PTPRE, PTPRN2, PTTG1, QPCT, QSOX1, RAB11FIP1, RAB13, RAB31, RAB32, RAC1, RACK1, RALA, RAPGEF1, RASGEF1B, RBM47, RBPJ, REL, RELB, RFTN1, RGCC, RGL1, RGS1, RGS13, RGS16, RGS2, RIPK2, RIPOR2, RNASE1, RNASE6, RNF130, RNF144B, RNF145, RNF19B, RNH1, ROMO1, RPL10, RPL10A, RPL11, RPL12, RPL13, RPL13A, RPL14, RPL17, RPL18, RPL18A, RPL19, RPL22L1, RPL23A, RPL29, RPL3, RPL30, RPL36, RPL4, RPL5, RPL6, RPL7A, RPLP0, RPLP1, RPS12, RPS15A, RPS3, RPS3A, RPS4X, RPS6, RPS8, RPSA, RYBP, S100A10, S100A12, S100A4, S100A6, S100A8, S100A9, SARAF, SARDH, SAT1, SCG2, SDC2, SDC4, SELENOK, SELPLG, SEMA4A, SERPINA1, SERPINB9, SERTAD1, SERTAD2, SERTAD3, SFMBT2, SFXN1, SGK1, SH2B3, SH2D1A, SH3TC1, SIAH2, SIK1, SIRPA, SKAP2, SLAMF8, SLC20A1, SLC31A2, SLC38A2, SLC44A1, SLC66A3, SLC75A1, SLC7A11, SLC7A5, SLC7A7, SNX10, SNX8, SOCS3, SOD2, SOX4, SPI1, SPINT2, SPOCK2, SQLE, SRGN, ST8SIA4, STAB1, STX11, SUPT4H1, SWAP70, SYK, SYNGR2, TAGLN2, TCF4, TENT5A, TFRC, TGFBI, THAP2, THBD, THBS1, TIAM2, TIGIT, TIMP1, TIPARP, TMEM176A, TMEM176B, TMEM70, TMSB4X, TNF, TNFAIP3, TNFAIP8, TNFRSF10B, TNFSF13B, TNFSF14, TOX, TP53BP2, TPP1, TPT1, TRAF1, TRAF3, TRAF3IP3, TREM1, TSHZ2, TSPAN13, TTC29, TTLL7, TUBA1B, TUBA1C, TUBB, TUBB2A, TUBB4B, TUBB6, TXNIP, TYMP, TYROBP, U2AF1L4, UBC, UBXN11, VAMP8, VCAN, VDR, VEGFA, VIM, VOPP1, WDR41, WSB1, XCL1, YBX1, YBX3, YWHAG, YWHAH, ZC3H12A, ZC3H12D, ZEB2, ZFAND2A, ZFP36, ZFP36L1, ZFP36L2, ZG16B, ZMIZ2, ZNF267, ZNF331, ZNF385A

Column: Table_7.xls-T_cell_clustermarker_SKIN-gene
Caption: 4C, D , consistent with a pro-inflammatory malignant phenotype spanning several body compartments ( **Table S7**)  Top 100 differentially expressed genes (scRNA-seq clustermarker) for T-cell clusters, according to highest log fold change ordered by smallest adjusted p-value using Wilcoxon Rank Sum Test with Bonferroni correction, as compared to the rest of the dataset, calculated separately for skin, blood and lymph node (LN) samples  Click here for additional data file
Genes (298): ABI1, ACAP1, ACTG1, ALOX5AP, ANP32B, ANP32E, ANXA6, APOBEC3G, ARHGDIB, B2M, BATF, BIN2, BIRC5, BRD2, BTG1, BTG2, CALM3, CAMK4, CARHSP1, CBLB, CBX3, CCDC167, CCL4, CCL4L2, CCL5, CCNB1, CCR10, CCR6, CD2, CD247, CD27, CD28, CD37, CD3D, CD3E, CD3G, CD40LG, CD48, CD5, CD52, CD6, CD69, CD7, CD82, CD8A, CD8B, CD96, CD99, CDC20, CDCA7, CDKN1B, CDKN3, CENPF, CENPM, CENPW, CHCHD2, CISH, CITED2, CKS1B, CLDND1, CLEC2B, CLSPN, CMC1, CNN2, CORO1A, CORO1B, CREM, CRIP1, CRTAM, CSF2, CST7, CTLA4, CTSW, CXCR3, CXCR4, CXCR6, CYTIP, DDIT4, DDX39A, DNAJA1, DNAJB1, DNAJC9, DUSP4, DUT, DYNC2I2, EEF1G, EML4, EVL, FASLG, FLT3LG, FOXP3, FXYD5, FYN, G3BP2, GATA3, GBP5, GEM, GIMAP4, GIMAP7, GNG2, GNLY, GYPC, GZMA, GZMB, GZMH, GZMK, GZMM, H2AZ1, H2AZ2, H4C3, HCST, HELB, HLA-A, HMGB1, HMGB2, HMGN1, HMGN2, HNRNPA2B1, HOPX, HPGD, HPGDS, HSPA8, ICA1, ICAM3, ICOS, IFITM1, IFITM2, IFNG, IL13, IL21, IL22, IL26, IL2RA, IL2RB, IL2RG, IL32, IL4, IL7R, ISG15, ISG20, ITGB1, ITK, ITM2A, ITM2C, JPT1, JUNB, KLRB1, KLRG1, KRT7, LAG3, LAIR2, LAPTM5, LAT, LBH, LCK, LDHB, LEPROTL1, LIMD2, LMNB1, LTA, LTB, LY6E, MAD2L1, MAL, MCM3, MCM7, MKI67, MT1E, MT2A, NASP, NBAS, NCOR2, NDFIP2, NHERF1, NKG7, NPM1, NUCKS1, NUDT1, NUSAP1, OCIAD2, OPTN, PASK, PBXIP1, PCED1B, PCLAF, PCNA, PDCD1, PDCD5, PDE4B, PDE4D, PGM2L1, PIK3R1, PIM2, PKMYT1, PLAAT4, PMAIP1, PPIA, PPP1R2, PRDM1, PRDX1, PRF1, PRKCH, PRNP, PTGER4, PTPN22, PTPN7, PTPRC, PTPRCAP, PTPRN2, PTTG1, RAC2, RAD21, RAN, RANBP1, RCAN2, RGS1, RGS16, RHBDD2, RHOH, RNF19A, RNF213, RORA, RPA3, RPL22L1, RPL39L, RPS15A, RPS27, RPSA, RRM2, RTKN2, SAMD3, SAMSN1, SARAF, SATB1, SELL, SEPTIN1, SEPTIN11, SEPTIN7, SEPTIN9, SERBP1, SFXN1, SH2D1A, SH2D2A, SH3KBP1, SIT1, SKAP1, SLC2A3, SLC75A1, SMC4, SNRPD1, SNRPG, SOD1, SPCS1, SPOCK2, SRI, STK17A, STK17B, STK4, STMN1, STOM, SYTL3, TAGAP, TAGLN2, TBC1D10C, TBCC, TC2N, TCF4, TENT5C, THEMIS, TIGIT, TK1, TMEM106C, TMEM14A, TMEM243, TNF, TNFRSF18, TNFRSF25, TNFRSF4, TNFSF14, TOB1, TOP2A, TOX, TRIB2, TSC22D3, TSHZ2, TSPAN13, TSTD1, TUBA1B, TUBA4A, TUBB, TXNIP, UBE2C, UBXN11, UGP2, XCL2, YWHAQ, ZAP70, ZFP36L2

Column: Table_7.xls-T_cell_clustermarker_PBMCs-gene
Genes (326): ACTG1, ADGRG1, AIRE, ALOX5AP, ANP32B, ANP32E, ANXA6, APMAP, APOBEC3G, AQP3, ARHGAP15, ARHGEF3, ARL4C, ASF1B, ASPM, ATAD2, BATF, BIN1, BIN2, BIRC3, BIRC5, C12orf57, C12orf75, C9orf78, CALM1, CALM3, CALR, CAMK4, CBLB, CCL4, CCL5, CCNA2, CCR10, CCR3, CCR4, CD2, CD247, CD27, CD3D, CD3E, CD3G, CD40LG, CD5, CD52, CD6, CD69, CD7, CD82, CD8A, CD8B, CDC20, CDC25B, CDCA7, CDK1, CDKN3, CENPF, CENPM, CENPU, CEP78, CHST12, CKS1B, CKS2, CLDND1, CLEC2B, CLEC2D, CLIC3, CMC1, CNN2, CORO1B, CRIP1, CRIP2, CST7, CTSW, CXCR3, CXCR4, DDIT4, DDX39A, DEK, DENND2D, DHFR, DLGAP5, DMD, DNAJC9, DNMT1, DSTN, DUSP2, DUT, DYNC2I2, EEF2, EEPD1, ETS1, EVL, EZH2, EZR, FAM111B, FCMR, FCRL6, FEN1, FGFBP2, FKBP11, FLT3LG, FXYD5, FYN, GATA3, GBP5, GIMAP4, GINS2, GNLY, GPR183, GSTK1, GYPC, GZMA, GZMB, GZMH, GZMK, GZMM, H1-2, H1-3, H1-4, H1-5, H2AC14, H2AX, H2AZ1, H2AZ2, H4C3, HCST, HINT1, HLA-A, HMGB1, HMGB2, HMGN1, HMGN2, HNRNPA2B1, HNRNPF, HOPX, HPGDS, HSP90AA1, HSPA8, HSPD1, ICA1, IDH2, IFITM1, IFITM2, IKZF3, IL10RA, IL22, IL2RG, IL32, IL7R, INPP4B, ISG20, ITGA4, ITGB1, ITM2A, ITM2C, JPT1, KCNN4, KIFC1, KIR3DL2, KLRB1, KLRD1, KLRG1, LAG3, LAIR2, LAT, LBH, LCK, LDHA, LDHB, LEPROTL1, LGALS3, LIME1, LITAF, LMNA, LMNB1, LMO4, LTB, LY6E, LYAR, MAL, MATK, MBP, MCM3, MCM5, MCM6, MCM7, MIF, MKI67, MT-ND5, NASP, NHERF1, NKG7, NOSIP, NPM1, NUCKS1, NUDT1, NUSAP1, OCIAD2, OGDH, OPTN, PARP1, PARP8, PASK, PAXX, PBXIP1, PCLAF, PCNA, PDCD1, PGM2L1, PI16, PIM2, PKMYT1, PLAAT4, PLSCR3, POLR3GL, PPIA, PPIB, PPP2R5C, PRDM1, PRDX1, PRDX2, PRF1, PRKCH, PTGDR2, PTMA, PTP4A3, PTPN4, PTPRCAP, PTPRN2, PTTG1, PYHIN1, RAC2, RAD21, RAN, RANBP1, RESF1, RGS1, RHOF, RHOH, RPA3, RPL23A, RPL3, RPL36, RPS15A, RPS27, RPS29, RPS5, RPSA, RRM1, RRM2, S1PR1, S1PR5, SAMD3, SARAF, SEPTIN1, SEPTIN11, SEPTIN9, SFXN1, SH3KBP1, SIT1, SKAP1, SLC25A5, SLC75A1, SLFN5, SMC2, SMC4, SNRPD1, SNRPN, SOD1, SPOCK2, SPON2, SSR2, STK17A, STMN1, STMN3, STOM, SUSD3, SYNE1, SYNE2, TAF7, TBC1D10C, TC2N, TCF4, TCF7, TESPA1, THEMIS, TIGIT, TK1, TLE5, TMBIM1, TMC6, TMEM106C, TMPO, TMSB4X, TNFRSF18, TNFRSF25, TNFRSF4, TOB1, TOP2A, TOX, TPST2, TPX2, TRAF3IP3, TRAT1, TSPAN13, TSTD1, TUBA1B, TUBA1C, TUBA4A, TUBB, TUBB4B, TXN, TXNIP, TYMS, U2AF1L4, UBE2C, UBXN11, UCP2, UHRF1, XBP1, YWHAQ, ZAP70, ZBTB38, ZFP36L2, ZNF683, ZWINT

Column: Table_7.xls-T_cell_clustermarker_lymph_node-gene
Genes (286): ABRACL, ACAP1, ALOX5AP, ANP32E, ANXA1, AOAH, APMAP, APOBEC3G, AQP3, ARHGEF1, ARL6IP1, ARL6IP5, ARPC1B, ARPC5L, ASPM, ATAD2, BATF, BAX, BIN2, BIRC5, C12orf75, C1orf162, CACNA1A, CACYBP, CALM1, CAMK4, CAPG, CCL4, CCL4L2, CCL5, CCNA2, CCR10, CD2, CD247, CD27, CD28, CD3D, CD3E, CD3G, CD40LG, CD48, CD5, CD52, CD53, CD6, CD69, CD7, CD82, CD8A, CD8B, CD96, CDC25B, CDCA8, CDK1, CDK2AP2, CDKN3, CELF2, CENPE, CENPF, CENPM, CENPW, CEP350, CFL1, CKS1B, CKS2, CLEC2B, CLSPN, CMC1, CNN2, CORO1A, CORO1B, COTL1, CRTAM, CST7, CTLA4, CTSW, CXCR3, CXCR4, CYTIP, DEK, DENND2D, DGKA, DHFR, DLGAP5, DNAJB1, DNAJC9, DNMT1, DOK2, DUSP1, DUSP2, DUT, EBP, EMP3, EVI2B, EVL, FOXP3, FXYD5, FYB1, FYN, GATA3, GGH, GIMAP4, GIMAP7, GLIPR1, GMFG, GNG2, GNLY, GRAP2, GSTK1, GTSE1, GZMA, GZMB, GZMH, GZMK, GZMM, H2AX, H2AZ1, H2AZ2, H4C3, HCLS1, HCST, HELLS, HMGA1, HMGB1, HMGB2, HMGN2, HPGDS, HSPA8, ICAM3, ICOS, IDH2, IFITM1, IFITM2, IFNG, IL13, IL22, IL27RA, IL2RG, IL32, IL6R, IL7R, ISG20, ITGAL, ITGB2, ITK, ITM2A, JPT1, JUNB, KCNN4, KIF22, KIFC1, KLF6, KLRD1, KLRG1, KPNA2, LAG3, LAIR2, LAPTM5, LAT, LCK, LCP1, LCP2, LDHA, LEF1, LEPROTL1, LGALS9, LIMD2, LIME1, LSP1, LTA, LTB, MAL, MATK, MBP, MCM7, MELK, MKI67, MND1, MXD3, MYO1G, NBAS, NCAPH, NCOR2, NHERF1, NKG7, NR4A2, NUSAP1, OCIAD2, PCLAF, PCNA, PDCD4, PFN1, PGM2L1, PIK3IP1, PIK3R1, PIM2, PKMYT1, PLAAT4, PLAC8, PLK1, PLP2, PRF1, PRKCH, PTGDR, PTGER4, PTPN7, PTPRC, PTPRCAP, PTPRN2, PTTG1, PYHIN1, RAC2, RALY, RGS1, RGS10, RHEB, RHOH, RRM2, S100A4, SAMD3, SAMSN1, SARAF, SCML4, SELL, SEPTIN1, SEPTIN6, SEPTIN9, SFXN1, SGO2, SH2D1A, SH3BGRL3, SH3KBP1, SIRPG, SIT1, SKAP1, SLC25A5, SLC2A3, SLC75A1, SMC2, SMC4, SORL1, SPOCK2, SRGN, STK17A, STK17B, STMN1, SYTL3, TACC3, TAGAP, TBC1D10C, TBXAS1, TC2N, TCF7, THEMIS, TIAM1, TIGIT, TK1, TMBIM1, TMEM106C, TMPO, TMSB10, TMSB4X, TNF, TNFRSF18, TNFRSF25, TNFRSF4, TOP2A, TOX, TPM3, TPX2, TRAF3IP3, TRAT1, TSC22D3, TTC39C, TUBA1B, TUBA4A, TUBB, UBE2C, UBXN11, UCP2, XCL1, XCL2, ZAP70, ZFP36L2, ZNF331, ZWINT
